Paper: PMC6128233
Gene lists read by software from the paper's tables and supplementary files (Rummagene). Names were converted to human gene symbols, whatever the organism studied; row order is not kept.

Column: HEP4-2-1021-s001.xlsx-Supplementary_Table_3-Unnamed_1
Caption: = 1.16‐2.23, progressor versus controls λ = 1.16‐2.50; representative quantile–quantile plots in Supporting Figs. **S1**  Click here for additional data file
Genes (304): PILRB, DCBLD2, ACADS, TBP, ZNF486, CFAP57, ADH7, APOC3, VRK2, MOB3A, PLXNA2, MYBPC2, CAPN9, SYCP1, SLC14A2, CCDC40, HNF4A, POU5F1, THSD7A, CCDC122, NEFH, BRINP2, DMXL2, OR5AC2, KLHDC10, ZNF512B, KLHL33, BRCA1, LRRC61, PUS3, ZNF568, KDM2A, FNDC1, HAUS6, HEATR4, ECHDC2, SLC1A6, SLC25A12, P2RY2, CERK, BARD1, HLA-DQA1, GDPD4, KNL1, PTPN13, SRGAP1, CGREF1, CLCA1, TRPM6, GSN, PARVB, PASD1, SCRIB, CHORDC1, RTP2, MTR, LTF, CFAP97, RNF213, KDM6B, LMOD2, POM121C, ZNF302, ATXN1, SPTBN4, SHLD2, CLDN7, IL16, CHDH, DNAJC28, GRIN3A, MCOLN1, CCDC86, LRP5, SETD1B, CDC25A, PER3, TPO, WNK1, NDNF, MICAL2, LPCAT3, ARHGEF37, RPS6KL1, KCNH2, RALB, DYNC2H1, TLR10, TENM3, SFTPC, KLHDC4, RBMXL3, MTHFSD, ABHD14A, GBP2, TMEM270, TRPA1, CASZ1, DKKL1, ZNF45, GBP1, PCDH9, COL6A2, TCN1, CRCP, DHX35, CSMD1, SURF2, NRAP, SRL, RBM3, MLIP, TNXB, RAB11FIP1, NEB, RPUSD4, ULK2, ATRNL1, CTNNA2, PODXL, ZNF528, ZBED11, ART1, BTLA, KRT4, EDDM3A, FAM47A, TDG, IRAK2, ATP2C2, NUDCD1, ART5, OR4C13, LRRC4, SPACA7, SLAMF9, GART, TAF5L, MYOM1, OGDHL, SLIT3, MADCAM1, DNMBP, PTPRH, SGCD, NALCN, KRT25, TLR1, ENTREP2, OR2A2, CDHR1, VWA5A, GSDMA, MXRA5, PIBF1, B4GALNT3, ADAMTSL3, LRP1B, CACNA2D3, OR4A16, IGFN1, HELB, SCARA3, DNAH6, MSH3, CAND1, ATXN3, FMN2, SVBP, APOA4, NEK6, HLX, COL28A1, CELF2, OR1N2, EPRS1, PIWIL4, TGM3, VWA3B, DOT1L, SPIB, BIRC7, DYTN, FANCL, TGIF2LX, ZNF667, REST, ZSCAN5B, UGT2A1, CCDC183, FREM1, HCLS1, PSG9, ADGRG5, SLFN14, APIP, CDKN1A, HNRNPK, ZNF283, GPR62, SNX30, UBC, NCF2, SMDT1, KIF26A, CD1B, ARSH, UMODL1, NMUR1, NHLRC2, PCDHA8, CYP21A2, GBP7, KNDC1, PNPLA3, CLC, STOM, LCE1E, SAMM50, TNFRSF17, FCRL3, HAL, DRC1, OR2W3, TULP3, TCF19, MROH2B, OTOF, WFDC1, DCDC1, SMC1B, CDK11A, ACP6, EXO1, KIF20A, CYP2A7, GBP3, ZNF600, KRT27, INO80E, ZC3HAV1, ADGRE2, CCNJ, GIGYF1, PTX4, DHRS11, PCDHB7, ORC1, URB2, POMZP3, KAT6A, TMEM63A, FOXD2, PIK3CD, CLSTN1, MUC4, DDX50, NID2, LCE1C, SPEF2, FRMD4B, ZNF229, LEPR, VPS13D, ERN2, ADAMTS2, AZU1, RTCB, DEFB125, ARHGEF40, D2HGDH, GSTT1, HS3ST6, ZNF585A, COL11A1, ANKEF1, GSTM1, DRC7, OR1F1, UBE3D, ZNF814, SERPINB8, ARNT2, STAT1, SLC34A3, ZNF384, C7, TATDN2, CCHCR1, ISOC1, CEP44, RBM15, SNX13, MAML3, LRRK1, SND1, ZNF532, TOR1AIP1, EIF4EBP2, SON, TIMP1, NMNAT3, ECHDC3, TM6SF2

Column: HEP4-2-1021-s001.xlsx-Supplementary_Table_4-Unnamed_2
Caption: = 1.16‐2.23, progressor versus controls λ = 1.16‐2.50; representative quantile–quantile plots in Supporting Figs. **S1**  Click here for additional data file
Genes (110): PKHD1L1, DNAH7, ARHGAP24, SLC7A4, STK11IP, SYCP2L, ENTREP2, ZIM3, IL12RB1, OR51Q1, HELB, SEC31B, NDC1, ALKBH4, NEGR1, MRPS12, BRCA1, AR, DENND4B, KDM6B, FAM162B, ZNF469, OR2W3, ZNF354A, CXCR5, GEMIN5, UGT2A2, PCDHB14, ZFP90, NUMA1, VAPA, NMUR1, PIK3C2G, TSSK1B, FARP2, NALCN, PIDD1, IPO4, CFAP97, TTN, TOMM20L, ZDHHC20, EPHB4, SSC5D, SPATA31D1, MOXD1, MICAL3, LAMA1, EVC2, TCP11, VWA5A, FUT5, REST, HECW1, PRKG2, ABTB3, TBP, ECHDC2, DOCK3, FTO, COL15A1, ATXN3, CRACR2A, DIDO1, FBLN1, ANKAR, SLC25A12, FCRL3, CEP44, NAPRT, MADCAM1, BRDT, OR4A16, PRG4, LRCH1, LAMB2, FSTL5, GPAT2, EPHX2, WDR45B, JCAD, ZNF562, TMT1B, MAGEB6, ZSCAN20, NHSL3, ZG16, LRRC4, DDO, PNMT, AZU1, COMT, DDX21, SLC33A1, THBS3, CTSL, ACAD10, HEATR4, POP4, BAAT, DCLRE1C, STOM, MAP4K4, ABL1, DGKZ, CYP3A5, DHRS11, SPPL2C, FAM186A, SPRED2

Column: HEP4-2-1021-s001.xlsx-Supplementary_Table_5-Unnamed_1
Caption: = 1.16‐2.23, progressor versus controls λ = 1.16‐2.50; representative quantile–quantile plots in Supporting Figs. **S1**  Click here for additional data file
Genes (365): MAPKAPK2, LGALSL, RTP2, PCDHB15, ADD1, FLG, B3GNT2, BAG6, KMT2B, OFD1, DEFB132, RUFY2, CSMD1, MROH7, RHD, GLI1, MYO19, SPACA3, SULT1C2, SRPX, RIPPLY1, NPHS1, TET3, CLRN3, STK17A, OR8B3, VAX1, PLEKHH3, CGREF1, PAPPA2, SERPINF1, TASOR2, AHNAK2, ARHGAP23, DYTN, RRP12, LILRB2, FMN1, SCYL2, TTYH2, TENM3, FAM47A, IQSEC2, SYNGAP1, EP400, MXRA5, HCN3, CHPT1, DOCK6, AKAP1, ZNF556, FAM178B, METTL13, PCDHB6, UBQLN3, CCDC169, UBASH3A, RAB9A, SERPINE1, KRT31, ZDHHC3, CCDC50, VPS33B, INF2, KCNN3, ZNF208, PYROXD2, CALD1, RP1L1, MED14, ULK2, SPARC, MESP2, LIMA1, NLRP6, NOSTRIN, UBR4, TMEM37, UAP1L1, ADCY10, ITGAM, NEK6, CDC7, MUC16, PPP4R3B, FAM47E, DGKE, C4A, LIPN, MAGEA10, TSACC, KRT37, DMD, KIR3DL3, BRSK2, IGF2R, IGDCC4, RTP4, UBXN11, PRG4, TPRX1, KRTAP17-1, PRB1, RPL14, TSPYL1, DLGAP1, KRT4, SGCD, ZNF737, IDH3G, DKKL1, BCORL1, FAT2, ARMCX4, CADM2, MPV17L2, GRIA3, ARHGEF40, KRT76, ASPH, ZNF674, EMC10, NEU4, GSTT1, ARHGAP30, SLITRK4, SYTL2, BLTP2, MEF2A, EGR4, PMS2, PPP6R1, RGPD3, TPD52, COL5A1, CELF2, HTR1E, RREB1, MAGEE2, RNF103, SCAF1, TBC1D10C, RNF212, KDM6B, PLA2G4D, ABCA8, HPS1, MYPOP, SRMS, SPG11, NUDT8, MTCL1, IL1RAPL1, GABRA2, HUWE1, CYP4A22, PCDHB7, CLEC18A, OR13C2, ATXN1, IL32, XIRP1, PCDH9, PER3, HLA-DMA, FAM171B, KRTAP5-3, FOXRED2, USP39, RPS27L, SLC9C1, GON4L, ZNF443, KRTAP4-7, CCDC74B, ELOB, C6, AUTS2, TNRC18, PHEX, TLR8, MAML2, KRT10, ENAH, ATRX, MUC12, RBM41, DPP7, TULP4, ALMS1, ADCY8, SIGLEC12, MAMDC4, PKD2L1, KRTAP16-1, CD163L1, E2F3, TBP, MAGEA3, POM121, PON1, MTCH2, FGD2, STS, PABIR3, MYO15A, ZNF479, PCDHB16, CDK11A, SACK1C, RNF128, GUCA1C, CHD8, MORC1, RBBP8NL, SSX1, SNX6, MAP3K6, ZNF630, USP5, SLC6A8, URB1, USP17L2, SETD1A, TLL2, OR8B2, SEC24D, SPATA31A6, RNF157, ERBB4, DBR1, CYP2A7, ORM1, ZSCAN5B, GPC3, HRNR, KANK2, RLF, TNFRSF17, TLR1, ATP6V1B1, GSPT1, ZNF283, TUBA3E, SPEN, NDUFB11, CNBD1, DCAF8L2, NAALADL2, ZNHIT6, IGLL1, DDR2, CEP78, TRPA1, PGM1, SLAMF7, KRT81, MRPS34, TSC1, CDNF, CGNL1, CD248, SYTL1, KEAP1, PDE11A, B3GALT2, KAT6A, OR8B8, EPOR, RNF44, SPAG11A, ZNF365, ADAM32, CLEC17A, GSTM1, PCDHB11, FOXE1, SULT1A1, ZNF813, OIT3, OBSCN, ADH1B, SLFN12L, FHDC1, TSPYL4, CYP4B1, TTK, SEC16B, COL10A1, NHLH2, DCLRE1A, OR5AU1, RNASE13, PNPT1, GKN2, ACAD10, P2RX7, SEMA6C, DUSP9, GP1BA, VTN, KCNJ9, EPM2A, ZFHX3, ZNF221, MAML3, NOX1, GCN1, TKTL1, PNMA8A, VLDLR, TMOD4, BICRA, KRTAP5-10, MRO, SH2D6, TMEM214, KANK3, OR5P2, SLC25A41, PINK1, MADCAM1, FGFRL1, PCDHA9, ASTN1, LCE1C, RTL4, MYH7B, KCNE5, PITRM1, USP40, PLSCR4, BTNL8, PASD1, NUDT11, ATXN3, KDM5D, MUC5B, AR, PCNX2, MTR, PCDHB2, PCDHA8, ZFP69B, CRACD, PALD1, MOSPD2, CYP26B1, DEFB125, CCDC181, LHX9, DCAF17, RPGRIP1L, FBXW10, SIGLEC1, LUZP4, PAK5, PRR5L, USP2, METTL14, GARRE1, KIR3DL1, BRCA2, TSLIG3B, HNF1A

Column: HEP4-2-1021-s001.xlsx-Supplementary_Table_6-Unnamed_2
Caption: = 1.16‐2.23, progressor versus controls λ = 1.16‐2.50; representative quantile–quantile plots in Supporting Figs. **S1**  Click here for additional data file
Genes (263): SDR42E1, CCDC74B, SMOC1, CCNG1, DNAAF11, MKKS, AGPAT3, MYO15A, TNRC18, SPMIP2, LRCH1, EP400, SMR3A, NEFH, EFNA3, ETV3, SLC6A8, ZNF512B, CLEC18B, POLR3A, SS18, SYCE3, TAS2R50, MUSK, LGR4, SULT1C2, CCNK, SLC51A, MAGEA3, ASPH, ADAT1, SOCS7, YLPM1, B3GAT2, AUTS2, WNK4, C1QTNF7, ZNF395, AR, MEP1B, NPHS1, SNX6, SURF2, IL6, DUSP21, MRPL4, LYVE1, CYP26B1, SLITRK4, MTR, TOPORS, KLK1, SIGLEC12, RBPMS2, NEK8, TLL2, BUD23, RNF213, SAA1, SSX2IP, HMGCLL1, SELP, FBXW10, GPX5, POP4, LIPN, SPTBN1, ERP27, ATAD3B, IDI2, RNASE4, UGT2B15, TASOR2, CCND3, MORN1, KRTAP4-7, SYNE3, EPHA5, CCSAP, NOSTRIN, WDR24, GCN1, VIRMA, ATAD3C, ENGASE, DNAH6, MOSPD2, MAMDC4, DBR1, E2F3, RAD54B, NCAPH2, CALCR, CAPZA3, BRD1, HLTF, CDC42EP2, PABPC3, EVC2, HNF1A, BRCA1, UBASH3A, MLKL, S1PR1, ZDHHC3, CACTIN, PIAS3, ZNF132, FAN1, HTR1E, UFD1, CORT, SSH3, USF3, PLEKHA6, CPD, DCLRE1A, EP300, SLC2A11, SCP2, ZNF470, DNAAF3, KRTAP5-10, TSACC, GIPC3, ZNF695, KRT83, BOD1L1, CLRN3, USP34, MAPKAPK2, OR8B2, RPF1, KCNJ9, GON4L, SEMA6C, PARVB, FAM124A, NSD1, ST6GALNAC1, EN1, CCDC191, CYP2A6, ZNF528, RAB9A, DHX58, COA6, SIDT1, THEM5, CAPZA1, TPD52, DCAF17, VAV3, NCAPG, SLC17A9, ZNF20, MTUS1, TAS1R2, MIS18A, GJB4, FAM50B, ULK2, ARHGEF4, SNTG2, BHMT, GLG1, AKR1C3, PTCD3, MAP7, ELF2, VIT, VTCN1, ATXN3, SLC38A6, PTPRN, PCDHGC3, RAI14, BAIAP3, EME1, MYO5C, IGDCC4, ZNF699, UBQLN3, KRT76, HTR2A, PRKAR1B, CHAMP1, ATXN1, ACAD10, RXFP3, RGL4, OR8B8, MEF2A, ERICH3, RNF103, CDNF, PRAP1, TAF1D, CCT8, SMARCAD1, KLK15, TBP, FAAP100, ZNF473, PTPRD, GUCA1A, PLA2G7, TMEM131, CEP43, KRT3, DUSP9, NR2C2AP, CPNE9, HLA-DMA, ERCC6, FLG, KRT26, FAM47A, KDM8, PTK2B, EXOC3L1, SCARA3, SUSD2, CCDC68, KRTAP5-3, GDAP2, MAGEA10, CYP4B1, DKKL1, ADAM18, GAB1, WNT10A, USP39, DYNLT2B, CENPI, RFPL2, ASTN1, PLIN4, BLTP2, TTK, MAP1LC3A, SLC28A2, KRT85, WBP2NL, ZFP69B, MMD, RPL14, RUMY1, LAMP5, MUC16, KRT4, ZSCAN30, GDF9, TMTC4, PPP1R3A, SIRPB1, TSPYL1, TMC3, SEC24D, RPS27L, DDC, NRIP1, TMEM135

Column: HEP4-2-1021-s001.xlsx-Supplementary_Table_7-Unnamed_1
Caption: = 1.16‐2.23, progressor versus controls λ = 1.16‐2.50; representative quantile–quantile plots in Supporting Figs. **S1**  Click here for additional data file
Genes (354): SKIDA1, VSIG8, PPFIA3, BTNL8, MPO, TMEM255A, SON, EPHA1, ULK4, NCK1, TSSK1B, ZBED11, FANCL, ALDH3A1, ZNF600, MUSK, TM6SF2, TEPSIN, TESK2, SORCS3, CCDC13, UNC13B, CYLC1, DRC7, BRCA1, CSF2RA, ZNF786, TAAR5, WDR7, RNF123, SLC35G5, PXK, DYTN, SEMA4C, IRS2, ATRNL1, AXIN2, H1-3, BARD1, S1PR5, ART1, GOLGA3, CDK5RAP3, PTCHD1, RIMKLA, ZNF616, PRIMA1, TPD52, NR0B1, TCEAL9, ERP29, HAL, EFCAB13, CC2D2A, WDR90, STEAP3, FLYWCH1, TRPM6, PKHD1L1, HLA-DQA1, ZNF585A, METTL14, POU3F4, GBP3, GRIN3A, CHID1, RNF39, KLRC4, CAPN9, P3H1, DLG3, KLHL15, EEA1, HEATR6, SLC5A11, CYP2B6, TMEM63A, PRKG2, TTC21A, ZSCAN20, ARSH, RP1L1, SPAG17, GYS1, MARVELD2, KCTD4, CA9, LAIR1, ADCY6, SHROOM2, CRABP1, MUC4, KCNQ4, CASKIN2, ECHDC3, RIPK3, SCRIB, GAS1, ZMAT1, ZNF568, RNF213, STX1B, ATRAID, DCC, PNPLA3, TAF1, CACNA1F, UBE3D, SLC38A10, NSMAF, HEPH, NHLH2, RETREG3, RRP12, MEAK7, SHC1, IMPG1, GPR101, ABCC8, CDKL5, MLH1, MGAM, GCNA, DMPK, PKP3, PITRM1, MAGEC1, NLGN3, CHURC1, PPFIA4, ZNF674, FAM186B, KRTAP4-7, FCRL3, TRPA1, TDG, VRK2, LAMB1, POMZP3, SLC28A1, ABHD14A, LRBA, TNRC6C, ADGRD1, FBXL19, PRPF40B, ATP2B3, ARHGEF10, RPTOR, AHNAK2, ABCC10, PRDM5, FAM47B, ITSN1, MTHFSD, FOXD2, LCN1, SMC1B, ANKRD27, KIF13A, COX10, AGTR2, SOS2, LAMA1, VSIG1, ADAMTS16, DEAF1, DACH2, HCRTR2, FBRSL1, OPN1SW, SLC7A10, MORC3, ADNP2, SPATA2, HSPA4L, DNAH1, SVIL, EXD3, TCN1, ZMYM3, ATP6V0A4, ARAP3, GRAMD1C, POLA1, UXT, MRGPRX1, SETD1B, UBXN11, IGSF3, ALS2, MICAL2, ECHDC2, AASS, ALPK3, DPF3, CDH4, PGLYRP2, CAMKK2, EPHA5, SAMM50, GARIN5A, PARVB, UHRF2, VNN1, ZNF596, COL11A1, GPR62, KIFC3, LPAR4, ZNF479, GPR15, TXLNG, CAPN14, NHS, CNGA4, INKA1, UBAP1L, HBS1L, TRIOBP, MAD2L1, ADGRG4, TGM3, FNDC1, TPTE, LAMA5, ARMC3, SLC22A1, CYP21A2, TEX13B, MSH3, SPIB, VWA5A, SYT10, OR1F1, POU4F3, HELZ, IL1RAP, PCDHA8, KDM2A, MAGEA6, TOR1AIP1, GOLGA4, EOMES, GRIK5, LARP7, INO80E, MKS1, ZNF229, XCL1, PSG2, SQLE, NID2, APIP, DST, EEF1AKMT3, MXRA5, ASPRV1, WDR13, TIMP1, TOLLIP, F8, KLRC4-KLRK1, IL17RE, FAM120B, ADAMTS8, RFPL4AL1, COL9A1, KIAA1210, LARP1B, PTPRU, SPTLC3, ANKRD36, MADCAM1, ZFHX2, OGFR, UPK1A, DNAH5, CEP350, MSN, P2RY2, YY1, SYNGAP1, RMDN3, PPP1R3F, SPTBN4, SYNJ2, IPO4, KDM6B, RILPL1, ATG16L2, LRRC4, PCDH11X, GMPPB, BCL6B, TKTL1, MAP7D3, HOXD3, MAP4K4, CP, TET1, PLK4, PDHA1, PLCE1, ALKBH4, IL17RC, LRP1B, EPX, GPR35, CORO2B, RBMXL3, MEF2A, IARS1, FAT2, BCL6, LPCAT3, NUGGC, NEK4, PDLIM3, KBTBD13, ADAMTS2, TNXB, PODXL, PASD1, ZNF30, KCNN3, AKAP4, NREP, FBXW10B, PIK3CD, CCDC22, ARNT2, UCHL1, NTM, ZNF345, EFHC2, STIL, VEZT, TBP, WDR45, UVSSA, TAF5L, UNC5CL, PHKA1, MUC6, SCRT1, NPHP4, NEFH, ZNF835, OR8B4, NLGN2, NDNF, NOP9, PKD1

Column: HEP4-2-1021-s001.xlsx-Supplementary_Table_8-Unnamed_2
Caption: = 1.16‐2.23, progressor versus controls λ = 1.16‐2.50; representative quantile–quantile plots in Supporting Figs. **S1**  Click here for additional data file
Genes (243): TBATA, UGT2A2, GRIK5, MICALL1, AKAP13, ZNF616, DHRS11, IFNA6, NEK10, SLC28A1, AGRP, GMPPB, TNFSF10, UPK1A, BCL6, ZNF730, DENND4B, WDR13, FAM47B, UNC13B, CFAP251, SAMD5, EFCAB13, ALPK3, OR12D2, ZMYM3, LRRIQ4, TICAM1, ASH1L, TEX36, CHURC1, OR1J1, NKIRAS2, CSF2RA, LPCAT3, PIGL, ZNF674, SLC7A10, BRCA1, ZFHX4, SELP, PARD6A, INTS7, MUSK, MAEA, SMIM21, UGT2A1, PDLIM3, LPAR4, IKBIP, SQLE, NIPAL2, IRAK2, SPATA31D1, TOMM20L, HELB, TRIOBP, UXT, OSGEP, TPD52, COX10, CYP26B1, BBX, ZDHHC6, KIF13A, ADCY6, DEPDC7, CLUH, PRKG2, USP29, CTNNAL1, MMP20, MEGF11, JMJD8, AZGP1, USF2, MSN, EML3, OR7D4, SH2D7, JPT1, ZNF225, LRBA, HRH3, COMT, CTXN2, PDP1, SPINK5, ERP29, FBXO32, TSSK1B, PIK3CG, IPO4, TMEM255A, TPTE, NR2C2AP, AKAP17A, LPAR2, HELZ, DDX11, MAP4K4, CD1B, RNF123, SDF2, MIDEAS, ENTREP1, ZSWIM6, MEF2D, JPH4, HNF4A, ANKRA2, MPP4, ZSCAN20, RHBDF1, ADAMTS8, LCN1, DBI, ATAD2B, ADNP2, LRRC4, OR10G9, ANKRD27, SPATA2, KLK15, NMNAT3, CTSL, GPR107, MPO, SSB, CEP44, IL12RB1, ZKSCAN3, TAF5L, SSC5D, FAU, PKD1, VWA5A, NIPBL, MAX, CYP3A5, ZNF653, PCDHB1, CALY, SPPL2C, FBXL2, ALKBH4, KRTAP3-3, CAMKK2, LAMA1, ZNF224, IL17RE, GHITM, PAQR7, MEOX2, EOMES, SCUBE2, EEF1AKMT3, OBI1, DLL1, STOM, MAGEB6, ZNF480, IMPG1, TCF12, ABCB4, MADCAM1, KLHDC4, NFE2L1, DCLRE1C, SHKBP1, MPND, ABTB1, TCN2, KRTAP10-2, PPP1R10, PDGFRA, WDR45B, TNRC6C, ARHGEF10, CELA1, MRGPRX1, RETREG3, ARHGAP33, FCRL3, PAQR8, ADAMTS16, ULK4, DENND2B, NKAIN2, CELSR1, SLC60A2, ARHGAP29, ECHDC2, STK32A, NCK1, OR51Q1, PRDM5, CBX8, SLC7A4, PRKD1, PNMT, NTM, YPEL2, BLTP1, ADAT1, ATG4D, NEFH, TMPRSS7, ANKRD11, HEATR6, HECW1, TAF1L, HAGH, CSMD3, ENTREP2, HEATR4, DMPK, NPHP4, AZU1, ZNF229, ADGRG5, DYTN, MRPS18C, UNC5CL, PSMB8, SYT10, EPHA1, GRAMD1C, PKHD1L1, TCEAL9, AWAT1, FSCB, RFT1, CPT1A, HPSE, DNAH5, POU4F3, FOCAD, TEPSIN, ZNF486, MCCC2, ARHGAP11A, OR4A16
